Source: Rummagene, which extracts columns of genes from supplementary tables. Genes are given as human symbols even where the study used another organism, and not in the table's order.

Genes (13): BRCA1 CATSPER1 MT-ATP6 MT-CO1 MT-CO3 MT-CYB MT-ND1 MT-ND2 MT-ND3 MT-ND4 MT-ND5 SEMG1 VAT1
Column: ebo-9-2013-301.nxml--Gene
Caption: In **Table 5**  ALRS by codon positionATP6COX1COX3CYTBND1ND3ND4ND5BRCA1CATSPER1SEMG1ND2VAT1

Paper: PMC3733722
